Paper: PMC12320332
Source: Rummagene, which extracts columns of genes from supplementary tables. Genes are given as human symbols even where the study used another organism, and not in the table's order.

Column: 12935_2025_Article_3922.nxml-Table_1-m6A_regulators
Genes (8): YTHDF2 YTHDF3 YTHDF1 ALKBH5 YTHDC2 FTO YTHDC1 METTL3
